Paper: PMC10121712 (part 25 of 38)
Source: Rummagene, which extracts columns of genes from supplementary tables. Genes are given as human symbols even where the study used another organism, and not in the table's order.

Column: 41467_2023_37437_MOESM11_ESM.xlsx-OPCs_0_6-Unnamed_0
Caption: compared to all other cell states in the same cell type (Supplementary Datasets 7, **8**)  Supplementary Dataset 8
Genes (1910): A2ML1 AASS ABAT ABCA1 ABCA10 ABCA5 ABCA7 ABCC8 ABCC9 ABCD2 ABCG1 ABHD12 ABHD2 ABHD3 ABHD6 ABI1 ABI2 ABI3BP ABLIM1 ABLIM3 ABR ABTB2 ACACA ACACB ACADVL ACER3 ACKR3 ACOT11 ACSBG1 ACSF2 ACSL3 ACSS1 ACSS3 ACTN1 ACVR1C ADAM17 ADAM22 ADAMTS1 ADAMTS17 ADAMTS2 ADAMTS3 ADAMTS6 ADAMTSL3 ADAP2 ADARB2 ADCY1 ADCY2 ADCY8 ADCYAP1R1 ADD1 ADD2 ADGRA3 ADGRF3 ADGRL3 ADGRV1 ADIRF ADNP2 ADRA1B ADRB1 AEBP1 AFAP1 AFF1 AFF3 AFMID AGAP1 AGK AGT AHCYL1 AHCYL2 AHNAK AHNAK2 AIFM3 AJM1 AK3 AK4 ALCAM ALDH1A1 ALDH1L1 ALG11 ALK AMOT AMPD3 AMPH AMZ1 ANAPC16 ANAPC5 ANGEL1 ANGPT1 ANGPTL4 ANK2 ANK3 ANKDD1B ANKRD12 ANKRD17 ANKRD24 ANKRD28 ANKRD36 ANKRD42 ANKRD44 ANKRD9 ANKS1B ANLN ANO2 ANOS1 ANXA11 AOAH AP1S2 AP3D1 APBB2 APC APEX1 APH1B APOD APOE APP APTX AQP1 AQP4 ARAP2 ARFGEF3 ARHGAP10 ARHGAP12 ARHGAP22 ARHGAP24 ARHGAP26 ARHGAP29 ARHGAP35 ARHGAP39 ARHGAP5 ARHGEF10L ARHGEF12 ARHGEF26 ARHGEF3 ARHGEF33 ARID1A ARK2C ARL16 ARL4C ARL6IP4 ARMC3 ARMC8 ARMCX3 ARMCX4 ARMH1 ARPP21 ARRB1 ARSJ ARX ASAP2 ASAP3 ASCC2 ASIC1 ASIC2 ASIC4 ASNS ASPH ASPNAT ASRGL1 ASTN1 ATAD3C ATCAY ATF3 ATG7 ATN1 ATOSB ATP10B ATP1A1 ATP1A2 ATP2A2 ATP2B1 ATP2C1 ATP2C2 ATP5F1D ATP7B ATP8A2 ATRNL1 ATXN7L1 AUTS2 B3GNT7 B4GALNT4 B4GALT5 BACE2 BAG2 BAG3 BAIAP2 BAIAP3 BAMBI BANP BASP1 BAZ2B BBOX1 BCAN BCAR3 BCAS1 BCAT2 BCHE BCKDHB BCL2 BCL2L1 BCL2L14 BCL6 BDH1 BEGAIN BEND4 BEX4 BHLHE40 BICC1 BICD1 BID BIN1 BIN3 BLTP1 BMAL1 BMERB1 BMP2K BMP7 BMPR1A BMPR1B BNC2 BOC BRAF BRD4 BRINP1 BRINP2 BSG BTAF1 BTBD17 BZW2 C10orf90 C12orf75 C1orf54 C20orf96 C2CD2 C2CD5 C2orf80 C6orf62 C8orf34 C9orf153 CA10 CA2 CACHD1 CACNA1A CACNA1E CACNB2 CACNG4 CACNG5 CACYBP CADM1 CALCB CALD1 CALN1 CAMK2B CAMK2D CAMK2G CAMK2N1 CAMK4 CAMKK1 CAMSAP2 CAP2 CARMIL1 CARS1 CASK CASP7 CAST CAV3 CCDC112 CCDC117 CCDC146 CCDC50 CCDC6 CCDC81 CCDC85A CCHCR1 CCN1 CCN2 CCNA2 CCT4 CD109 CD151 CD22 CD38 CD44 CD46 CD81 CD82 CD9 CD99 CDC14A CDC42EP4 CDH13 CDH2 CDH23 CDHR3 CDIP1 CDKL3 CDR2 CDS1 CEBPB CELF2 CENPB CEP112 CEP152 CERS6 CFAP251 CFAP47 CFAP54 CFAP70 CFLAR CFTR CGNL1 CGREF1 CHD7 CHI3L1 CHL1 CHMP6 CHORDC1 CHPT1 CHST1 CHST11 CHST8 CHST9 CHSY1 CKB CLASP1 CLASP2 CLCN2 CLDN15 CLEC18B CLIC4 CLIP1 CLK1 CLMN CLU CLUH CMIP CMTM5 CNDP1 CNIH2 CNN3 CNOT2 CNP CNTFR CNTN3 CNTNAP3 CNTNAP3B CNTNAP5 COA1 COBL COL11A1 COL20A1 COL21A1 COL23A1 COL27A1 COL4A3 COL4A4 COL4A5 COL5A3 COL9A1 COL9A2 COLEC12 COPS3 CORO2B COX18 COX19 CP CPE CPEB1 CPEB3 CPED1 CPNE5 CPNE8 CPQ CPSF6 CRB2 CREB5 CRELD1 CREM CRISPLD2 CRTAC1 CRTC1 CRYAB CRYBG3 CRYL1 CRYZ CSF1 CSMD1 CSMD2 CSMD3 CSPG4 CSRP1 CSRP2 CSTPP1 CTDSPL CTNNA2 CTNNB1 CTNND2 CTSF CTSH CTSO CTTNBP2 CUBN CWF19L2 CXADR CXCL14 CXXC1 CYB5B CYP39A1 CYRIB CYSTM1 CYTH1 DAAM1 DAAM2 DAB1 DAP DAPK1 DAZAP1 DCC DCDC1 DCHS2 DCLK1 DCLK2 DCUN1D1 DDAH1 DDHD1 DDR2 DENND1A DENND5A DENND6A DERA DGCR2 DGKG DGKI DGKZ DHRS3 DIAPH2 DIPK1A DISC1 DIXDC1 DKK3 DLC1 DLEC1 DLG2 DLGAP4 DMD DMXL2 DNA2 DNAH11 DNAH12 DNAH7 DNAJA1 DNAJA4 DNAJB1 DNAJB2 DNAJB6 DNASE1L2 DNER DOCK1 DOCK10 DOCK4 DOCK5 DOCK7 DOCK9 DOK5 DOK6 DPH6 DPP10 DPP6 DPY19L3 DPYD DPYSL2 DRC11 DSCAM DSCAML1 DST DTD1 DTNA DTNB DUSP18 DUSP3 DYNLL1 ECE1 EDIL3 EEF1D EEFSEC EEIG2 EEPD1 EFEMP1 EFHC2 EFHD1 EFNA5 EFR3B EFS EGF EGLN3 EHBP1 EHD2 EHD3 EHHADH EIF3E EIF5 ELFN2 ELL2 ELMO2 ELOVL2 ELOVL5 ELP1 ELP4 EMC10 EMID1 EMILIN1 EMILIN2 EML5 EMP2 EMX2 ENOX2 ENTPD2 ENTREP1 EPHA4 EPHA6 EPHB2 EPHX1 EPHX2 EPM2A EPN2 EPOR EPS15 EPS15L1 ERBB2 ERBB3 ERBIN ERC2 ERMN ERO1B ESYT2 ETNPPL ETV1 ETV5 EVA1C EVC EVC2 EVI5L EXOC5 EXOC6 EXPH5 EYA1 EYA2 EZR F3 FA2H FAH FAM107A FAM110B FAM135B FAM167A FAM169A FAM171A1 FAM171B FAM174C FAM184A FAM184B FAM193B FAM20C FAM227A FANK1 FAP FARP1 FARP2 FARS2 FAS FAT1 FAXC FBLN1 FBXL2 FBXL7 FBXO11 FBXO16 FBXO2 FBXO21 FBXO3 FBXO32 FCHSD1 FCHSD2 FERMT1 FGD3 FGD4 FGD6 FGF12 FGF14 FGF2 FGFR2 FGFR3 FGFRL1 FGGY FKBP4 FLNA FLOT2 FLRT2 FMN2 FMNL2 FMNL3 FN3K FNBP1 FNDC3B FOLH1 FOS FOSL2 FOXO1 FRMD4A FRMD4B FRMD5 FRMPD2 FRMPD4 FSTL1 FSTL3 FSTL5 FTL FTO FUS FUT8 FUT9 FXYD1 FYN FZD8 FZD9 GABBR1 GABRA2 GABRA3 GABRB1 GABRB3 GABRG1 GAD1 GADD45G GAGE10 GAK GAL3ST1 GALM GALNT13 GALNT15 GALNT18 GALNT2 GALNT9 GAN GAREM1 GAS2L1 GAS6 GAS7 GASK1B GATAD1 GATAD2A GBP2 GCNA GDI2 GFAP GFPT2 GFRA1 GIPC2 GJA1 GJB6 GLCCI1 GLI2 GLI3 GLIS3 GLT1D1 GLUD1 GLUL GMPPA GMPR GNA13 GNA14 GNAO1 GNAQ GNB5 GNG4 GNG5 GNPTAB GOLT1B GPAM GPC2 GPC4 GPC5 GPC6 GPHRB GPM6A GPN1 GPNMB GPR135 GPR137C GPR155 GPR158 GPR17 GPR75-ASB3 GPRASP3 GPSM1 GPSM2 GPT2 GPX3 GRAMD1B GRAMD2B GRIA2 GRIA3 GRIA4 GRID1 GRID2 GRIK1 GRIK2 GRIK4 GRIN2A GRIN2B GRIN2C GRIN3A GRK2 GRK3 GRM1 GRM3 GRM5 GRM7 GSE1 GSG1L GSTA4 GTF3C3 GUCY1A1 GYG2 H2BC18 H2BC21 HAGHL HAPLN2 HDAC10 HDAC7 HDGF HEATR5B HECW1 HECW2 HEPH HERC1 HERC4 HERC6 HEY2 HFM1 HGF HIBCH HIP1 HIP1R HLA-E HMCES HMGB1 HMGN5 HOPX HORMAD2 HPSE2 HRH1 HS3ST5 HS6ST1 HS6ST2 HS6ST3 HSD17B12 HSP90AB1 HSPA1A HSPA1B HSPA1L HSPA4 HSPA4L HSPA6 HSPA9 HSPB1 HSPB8 HSPD1 HSPE1-MOB4 HSPH1 HTR1E HTRA1 HVCN1 IARS1 IBTK ICA1 ID2 ID3 ID4 IDS IER5L IFITM3 IFRD1 IFT140 IGFBP3 IGFBP7 IGSF21 IL17RA IL1RAP IL1RAPL1 INKA2 INO80D INPP5A INPP5B INTS1 INTS10 INTS12 INTS6L INTU IQCJ-SCHIP1 IQCM IQGAP1 IQSEC1 IQUB IRAG1 IRF7 IRS2 ITGA1 ITGA2 ITGA6 ITGA7 ITGA8 ITGA9 ITGB3BP ITGB4 ITGB5 ITGB8 ITM2B ITPKB ITPR3 ITPRID2 ITSN1 JAKMIP1 JDP2 JMJD1C JUN KALRN KANK2 KAT2B KATNAL2 KAZN KBTBD12 KBTBD7 KCNA1 KCNAB1 KCND2 KCNE4 KCNH8 KCNIP1 KCNIP4 KCNJ10 KCNJ16 KCNJ3 KCNN3 KCNQ1 KCNQ5 KCTD11 KCTD13 KCTD16 KDM5A KHDC1 KHDRBS3 KIAA0319 KIAA0930 KIAA1217 KIAA1328 KIAA1671 KIF13A KIF1A KIF26B KIF2A KIF3A KIF6 KIFC2 KITLG KLC1 KLF12 KLF6 KLHDC10 KLHL21 KLHL23 KLHL25 KLHL42 KLHL7 KLRC4-KLRK1 KRAS KSR2 KYAT3 L3MBTL4 LAMA1 LAMA2 LAMA3 LAMA5 LAMB1 LAMB2 LANCL1 LARP1 LARP4 LATS2 LCNL1 LDLRAP1 LGALS1 LGALS3 LGI1 LGI4 LGR4 LHFPL3 LHFPL6 LHX2 LIMA1 LIMCH1 LIMS1 LIN7A LLGL1 LMBRD1 LMNTD1 LMO4 LMTK2 LNX1 LPAR1 LPIN1 LPL LRATD2 LRCH3 LRFN2 LRIF1 LRIG1 LRIG3 LRMDA LRP1 LRP2 LRP6 LRPAP1 LRRC28 LRRC3B LRRC4C LRRC69 LRRC7 LRRFIP1 LRRIQ1 LRRK2 LRRN1 LRRTM3 LRRTM4 LRTM3 LSAMP LSMEM1 LTBP1 LUC7L3 LUZP2 LY6H LYVE1 MACF1 MACO1 MAFG MAG MAGI2 MAGI3 MAML2 MAN1A1 MAN1A2 MAN2A1 MAN2A2 MAOB MAP2 MAP3K1 MAP3K14 MAP3K20 MAP3K3 MAP3K5 MAP3K6 MAP4 MAP4K4 MAP7 MAPK10 MAPK11 MAPK1IP1L MAPK4 MAPK8 MAPK8IP2 MAPRE2 MARCHF1 MARCHF3 MARCHF6 MARCKS MARCKSL1 MARK3 MARK4 MAST3 MAST4 MAZ MB21D2 MBNL1 MBNL2 MBOAT7 MBP MCC MCF2L2 MCL1 MCM3AP MCTP1 MCUB MDFIC MDGA2 MED12L MED13 MEGF10 MEGF11 MEGF9 MEIS2 MERTK MET METRN MFAP3L MFSD8 MGAM MGAT3 MGAT4C MGST1 MIB1 MICA MICALL2 MID1 MIGA2 MKNK2 MKRN3 MLC1 MMAB MMP16 MMP17 MMP24OS MMP28 MOB1B MOK MORF4L2 MPPED2 MPZL1 MRAS MROH6 MROH9 MRPL33 MRPL41 MRPS6 MSH2 MSH4 MSH6 MSI2 MSRA MSRB3 MSX1 MT-CYB MT-ND1 MT-ND2 MT-ND3 MT-ND4 MT-ND4L MT-ND5 MT1E MT1F MT1G MT1M MT2A MT3 MTCH1 MTCH2 MTHFD1L MTMR1 MTMR11 MTMR7 MTSS1 MTUS1 MVP MXD1 MXD4 MYBPC1 MYCBP2 MYEF2 MYH9 MYLK MYO16 MYO1E MYO5A MYO5B MYO9A MYRFL MYRIP MYT1 MYT1L N4BP2L2 NAA16 NAA50 NAALAD2 NADK NAIP NALCN NALF1 NAMPT NAPEPLD NAV1 NAV3 NBPF10 NBPF11 NBPF19 NCALD NCAN NCOA2 NCS1 NDP NDRG2 NDUFC2-KCTD14 NDUFV1 NEBL NEDD4L NEGR1 NEIL2 NEK10 NEK11 NEK6 NELL1 NETO2 NEU4 NFAT5 NFATC1 NFATC2 NFATC3 NFATC4 NFIA NFIB NFIC NFIL3 NFKBIZ NHERF1 NHS NHSL1 NIBAN1 NIBAN3 NIPAL3 NKAIN2 NKAIN4 NKD1 NLGN1 NLGN3 NLGN4X NLGN4Y NME9 NMNAT2 NMNAT3 NMT1 NOD1 NOTCH2 NOVA1 NPAS2 NPAS3 NPL NPNT NQO1 NR2F1 NRCAM NRG2 NRG3 NRP1 NRXN1 NRXN3 NSG2 NSUN7 NT5C2 NTN1 NTN4 NTRK2 NTRK3 NTSR2 NUAK1 NUDC NUDT9 NUFIP2 NUMB NUMBL NUP42 NUPR1 NWD1 NXPH1 NXPH3 OAF ODAD3 OGDHL OGFRL1 OLIG1 OLIG2 OMG OPA1 OPCML OPHN1 OSBPL1A OSBPL3 OSBPL6 OSTF1 OVCH1 OXCT1 P3H2 P4HA1 P4HA2 PACS1 PAH PAK3 PAK5 PALLD PALM PAMR1 PAN2 PAPLN PARD3 PARD3B PARP14 PAX6 PBXIP1 PCCB PCDH15 PCDH7 PCDH8 PCGF5 PCMTD2 PCNX2 PCSK1 PCSK2 PCSK5 PCTP PDE3A PDE3B PDE4B PDE4DIP PDGFRB PDLIM7 PDS5A PDXK PDZD2 PDZD4 PDZRN3 PDZRN4 PEAK1 PFKFB3 PFKP PGAM2 PGGHG PGK1 PGM2L1 PGRMC1 PHACTR2 PHF21B PHLDA1 PHTF2 PHYHD1 PHYHIPL PI16 PIAS4 PID1 PIEZO2 PIGB PIGU PIK3CD PIK3R1 PIM1 PIP5K1B PIP5K1C PIR PITPNC1 PKD1 PKD2 PLAUR PLCD3 PLCH1 PLD5 PLEC PLEKHA5 PLEKHA7 PLEKHG1 PLEKHG4B PLEKHH1 PLEKHH2 PLIN4 PLK5 PLLP PLOD1 PLOD2 PLOD3 PLPP1 PLPPR1 PLS3 PLSCR1 PLTP PLXNA1 PLXNA2 PLXNA4 PLXNB1 PLXNB2 PLXND1 PNLDC1 PNPLA2 PNPLA6 PNPLA7 PNPLA8 POLN POLR1B POLR3H POU2AF3 POU6F2 PPARGC1B PPFIA1 PPFIBP1 PPFIBP2 PPID PPM1B PPM1K PPP1CB PPP1R15A PPP1R16B PPP1R1B PPP1R3C PPP1R42 PPP1R9A PPP1R9B PPP2CB PPP2R1B PPP2R2B PPP2R2C PPP2R5A PRAG1 PRDM16 PRDX6 PREPL PREX1 PREX2 PRICKLE2 PRKCB PRKCSH PRKD1 PRKD2 PRKG1 PRKG2 PRLR PRMT3 PROM1 PRPF39 PRR12 PRR16 PRRT1 PRTG PSAT1 PSD2 PSD3 PSMD5 PTAR1 PTBP3 PTCH1 PTCHD1 PTGES3 PTH1R PTOV1 PTPA PTPN13 PTPRD PTPRG PTPRN2 PTPRT PTPRU PTPRZ1 PXDN PYGL PYROXD2 QRICH2 RAB11FIP2 RAB26 RAB31 RAB39A RAB3GAP1 RAB5A RAB6A RAB6B RAB8B RABGAP1L RALGPS2 RALY RANBP3L RANGAP1 RAPGEF3 RAPGEF4 RAPGEFL1 RARB RASGRP3 RASSF4 RASSF8 RBFOX1 RBL2 RBM39 RBM45 RBMS1 RBPMS RCBTB1 RCC1 RCN2 RCN3 RDH10 RECK RENBP REPS2 RERE RERG RETREG1 RFLNA RFTN1 RFX2 RFX3 RFX4 RGL1 RGL3 RGMA RGR RGS2 RGS20 RGS3 RGS5 RGS6 RGS7 RGS7BP RGS9 RHBDD3 RHBDL2 RHBDL3 RHOBTB2 RHOBTB3 RHOJ RHOQ RHOT1 RHPN1 RIC3 RICTOR RIMS2 RIN1 RIN2 RIPOR2 RIPOR3 RMND5A RNF111 RNF13 RNF144A RNF150 RNF169 RNF182 RNF19A RNF216 RNF217 RNF220 RNF43 ROBO2 ROR1 RORA RORB RPL36 RPRD2 RPS6KA2 RRAD RREB1 RSRP1 RTKN RTN4 RUBCNL RUFY3 RUNX1 RUNX1T1 RUVBL2 RYBP RYR3 S100A10 S100A6 S1PR1 SAMD4A SAMHD1 SAP25 SASH1 SATB2 SCAI SCARA3 SCD5 SCG5 SCN1A SCN2A SCN3A SCRG1 SDC2 SDC4 SDHAF4 SEMA3A SEMA3B SEMA3C SEMA3D SEMA4B SEMA4D SEMA5A SENP7 SEPTIN11 SEPTIN7 SEPTIN9 SERHL2 SERINC5 SERPINB9 SERPINH1 SERPINI2 SESN2 SESN3 SETDB2 SEZ6L SFMBT2 SFXN5 SGCD SGCE SGCZ SGK1 SGMS2 SGO2 SH3BGR SH3BP2 SH3BP5 SH3D19 SH3KBP1 SH3PXD2A SH3PXD2B SH3RF3 SHANK3 SHC3 SHISA7 SHKBP1 SHMT2 SHROOM3 SHTN1 SIGIRR SIPA1 SIRPA SIX4 SKI SLAIN1 SLBP SLC12A7 SLC14A1 SLC15A2 SLC15A4 SLC16A7 SLC16A9 SLC1A1 SLC1A2 SLC1A3 SLC1A4 SLC22A15 SLC22A23 SLC24A3 SLC25A18 SLC25A27 SLC25A29 SLC25A33 SLC25A48 SLC26A3 SLC27A1 SLC2A12 SLC35D4 SLC35F1 SLC35F3 SLC35F4 SLC36A1 SLC39A11 SLC39A12 SLC39A14 SLC3A2 SLC41A1 SLC44A3 SLC4A2 SLC4A4 SLC66A2 SLC6A16 SLC7A11 SLC7A2 SLC7A5 SLC8A1 SLC9A7 SLC9C2 SLCO1A2 SLCO1C1 SLCO4A1 SLCO5A1 SLF2 SLITRK5 SMAD1 SMAD9 SMARCA2 SMG6 SMIM30 SMO SMOC1 SNAP25 SNAP91 SNCAIP SNED1 SNTA1 SNTB1 SNTG1 SNX1 SNX22 SNX3 SOCS3 SORBS1 SORCS2 SORCS3 SORL1 SOS1 SOX10 SOX13 SOX4 SOX6 SOX9 SP110 SPACDR SPAG1 SPARCL1 SPATA6 SPATS2L SPC25 SPDYE3 SPECC1 SPG7 SPIN1 SPINDOC SPIRE1 SPMIP4 SPOCD1 SPOCK1 SPON1 SPRED1 SPRED2 SPRING1 SPSB4 SPTB SQSTM1 SRCIN1 SREBF1 SREBF2 SRGAP1 SRGAP2 SRGAP2B SRSF11 SRSF7 SSBP2 SSPN SSTR1 ST13 ST18 ST3GAL1 ST6GAL2 ST6GALNAC3 ST7 STAG1 STARD13 STARD3 STAU2 STIP1 STK11 STK3 STK32A STK39 STK40 STOM STON2 STOX1 STOX2 STXBP5 STXBP5L STYXL1 SUGT1 SULF1 SULF2 SUN2 SUSD1 SUSD4 SUSD5 SYBU SYN2 SYNE1 SYNM SYNPO2 SYNPR SYT14 SYT16 SYTL4 TAB2 TACC2 TACC3 TAFA1 TAFA2 TANC2 TANGO2 TANK TAOK2 TAPT1 TBC1D14 TBC1D9 TBCK TBL1X TBX19 TCAP TCEA3 TCOF1 TEAD1 TEK TENM1 TENM2 TENM3 TENM4 TERF2IP TESK2 TET3 TEX15 TFE3 TGFA TGFB2 TGFBR1 TGFBR3 TGIF1 THOC6 THOP1 THY1 TIAM2 TLE1 TLE3 TM7SF3 TMC1 TMC2 TMEM108 TMEM129 TMEM130 TMEM131 TMEM131L TMEM132A TMEM132C TMEM132D TMEM144 TMEM163 TMEM169 TMEM179 TMEM184B TMEM232 TMEM38B TMEM41A TMEM47 TMEM63A TMEM79 TMTC1 TMTC2 TMTC4 TMX4 TNC TNFRSF12A TNFRSF21 TNIK TNK2 TNKS TNR TNRC6A TNRC6C TOB1 TOB2 TOM1L2 TOMM20 TP53BP2 TPCN1 TPCN2 TPD52L1 TPM1 TPP1 TPST1 TPST2 TPT1 TRAF2 TRAF4 TRAF6 TRAK2 TRERF1 TRIL TRIM26 TRIM33 TRIM56 TRIM62 TRIM9 TRMT10B TRNT1 TRPC1 TRPM3 TRPM4 TRPS1 TSC22D1 TSC22D2 TSHZ2 TSPAN17 TSPAN7 TSPYL4 TTC23 TTYH1 TTYH3 TUBA1C TUBGCP4 TULP3 TXNDC16 TYRO3 UBC UBE2B UBE2D3 UBE2H UBR2 UBTD1 UBXN6 UCP3 UNC79 UNC80 UPF3A UPF3B UQCRHL USP24 USP43 USP53 USP54 UTRN VARS2 VASN VASP VAV3 VCAN VCL VDAC3 VGF VIM VIPR2 VOPP1 VSIR VSTM2B VWA1 VWA3B VWC2 VXN WARS1 WASF3 WDR49 WDR6 WFDC1 WFS1 WHRN WIF1 WIPF2 WLS WNK2 WSB1 WSCD1 WWC1 WWP2 WWTR1 XKR4 XPO1 XPO6 XPOT XYLT1 YAP1 YARS1 YJEFN3 YWHAG ZBTB1 ZBTB20 ZBTB21 ZBTB37 ZC3H11B ZC3H12C ZCCHC17 ZCCHC24 ZCCHC8 ZDHHC14 ZDHHC20 ZEB1 ZFAND2A ZFAND3 ZFAND4 ZFAND5 ZFAND6 ZFHX4 ZFP36L1 ZFPM2 ZFR2 ZFYVE28 ZGLP1 ZHX3 ZIM2 ZKSCAN1 ZMYM2 ZNF141 ZNF207 ZNF217 ZNF24 ZNF248 ZNF276 ZNF280C ZNF385A ZNF385D ZNF462 ZNF473 ZNF516 ZNF566 ZNF609 ZNF638 ZNF704 ZNF706 ZNF730 ZNF804B ZNF821 ZNF83 ZNF880 ZNF883 ZNF98 ZNRF3 ZSWIM6 ZXDC

Column: 41467_2023_37437_MOESM11_ESM.xlsx-OPCs_1_3-Unnamed_0
Caption: compared to all other cell states in the same cell type (Supplementary Datasets 7, **8**)  Supplementary Dataset 8
Genes (1146): ABCA2 ABCA3 ABCA6 ABCA8 ABHD17C ABLIM2 ACSL1 ACTB ACTG1 ADAM11 ADAMTSL3 ADAP1 ADCY2 ADGRA3 ADGRB2 ADGRB3 ADGRL1 ADGRL2 ADGRL3 ADRA1B AFAP1L2 AFF1 AGBL4 AIFM3 AJM1 AK5 AKAP10 AKAP9 AKT3 ALCAM ALDH1A1 ALG13 ANGPT1 ANK1 ANKAR ANKMY2 ANKRD17 ANKRD18A ANKRD20A1 ANKRD30B ANLN ANO8 ANXA11 AP2S1 APBB1 APBB2 APLP1 ARHGAP17 ARHGAP26 ARHGAP31 ARHGAP44 ARHGDIA ARHGDIG ARMC8 ARRB1 ASAP1 ASIC2 ASPA ASPDH ASPH ASPNAT ATAD2B ATF2 ATG2B ATP10B ATP10D ATP11C ATP13A4 ATP1B1 ATP2B4 ATP5F1D ATP6AP2 ATP6V0B ATP6V0D1 ATP8A2 ATRNL1 ATXN10 ATXN3 AUTS2 B4GALT2 BAALC BACH1 BAIAP2 BARD1 BAZ1A BBLN BCAS1 BCHE BCL11A BCL11B BCL6 BEX1 BID BIN1 BIRC6 BLM BMPR1A BMX BOK BRD2 BRI3BP BRINP3 BRWD3 BSG BSN BTBD1 BTBD9 C11orf87 C1QTNF4 C1orf115 C1orf52 C2CD5 C4orf50 C8orf34 CA10 CA2 CA3 CABP1 CACNA1B CACNA1C CACNA1E CACNA1I CACNB1 CACNB2 CACNG3 CADM2 CALB2 CALCRL CALM1 CALM3 CALY CAMK1G CAMK2A CAMK2B CAMK2D CAMK2N1 CAMKK1 CAMKV CAMSAP2 CAPS2 CBLN2 CBR4 CCDC50 CCDC59 CCDC85A CCDC85B CCDC88B CCDC90B CCK CD22 CD320 CDC27 CDC42 CDC42BPA CDH11 CDH12 CDH19 CDH20 CDH8 CDH9 CDHR3 CDIP1 CDK13 CDK14 CDK18 CDK5 CDK5R1 CDK5R2 CDS1 CEBPB CEBPZOS CELF2 CELF4 CEND1 CEP162 CFAP221 CFL1 CHD2 CHD3 CHD5 CHD7 CHGA CHGB CHL1 CHLSN CHM CHRM2 CHRM3 CHRNA7 CHST1 CHST11 CHST3 CHST9 CKB CLCN7 CLEC2D CLIP1 CLIP2 CLIP3 CLIP4 CLMN CLMP CLSTN1 CLU CNOT2 CNOT4 CNP CNR1 CNTLN CNTN1 CNTN2 CNTN3 CNTN4 CNTN5 CNTNAP2 CNTNAP3B CNTNAP4 COBL COL11A1 COL21A1 COL4A3 COL4A4 COL4A5 CORO6 CPLX1 CPLX2 CPSF2 CPSF6 CRB1 CREG2 CRK CRTC1 CRYM CSAD CSGALNACT1 CSMD1 CSMD2 CSMD3 CSNK1G3 CSPG5 CSRP1 CSTF2 CTNNA2 CTNNA3 CTNND2 CX3CL1 CXCL14 CXXC4 CYBA DAPK1 DBP DBX2 DCC DCLK1 DCTN3 DCUN1D1 DDN DDX17 DDX20 DDX5 DENND4A DGKG DGKH DGKZ DHFR DHX32 DIRAS1 DISC1 DLG2 DLG4 DLGAP1 DLGAP2 DLGAP3 DMTF1 DMTN DNAH11 DNAJB2 DNER DNM1 DNM3 DOCK1 DOP1B DPP6 DPP7 DPYD DSCAM DUSP8 DYNC1I1 DYNC1I2 DYNLL1 DYSF EEF1A2 EEF2 EEPD1 EFCAB7 EFHD1 EFNA5 EGFL7 EIF4G3 ELAVL2 ELAVL3 ELOA EMB EMP3 ENAH ENC1 ENO2 ENOX1 EPC1 EPC2 EPHA10 EPHA4 EPHA6 EPHA7 EPHB6 EPS8 ERICH1 ETV1 EVI5L EYA4 FAIM2 FAM107B FAM110B FAM131A FAM135A FAM13A FAM217B FAM81A FAT4 FBLL1 FBRSL1 FBXL15 FBXL19 FBXL4 FBXW8 FCHSD2 FEM1A FGF13 FGF14 FHIT FIGN FKBP5 FKBP8 FLT1 FMN1 FNBP1L FNDC3A FOXO1 FOXP2 FRAS1 FRMD4A FRMD4B FRMPD4 FRRS1L FRS2 FRY FSTL5 FTL FUBP1 FXR1 FXYD7 GAB1 GABBR2 GABRA1 GABRA4 GABRB2 GABRG2 GABRG3 GAD2 GALNT13 GALNT14 GALNT17 GALNT18 GALNT9 GALNTL6 GAPDH GAS7 GBE1 GCC2 GDA GFM2 GFRA2 GIT1 GLIS1 GLRA2 GLRA3 GLRX GNA11 GNA12 GNAS GOLGA4 GOLGA7B GOLIM4 GPNMB GPR37 GPSM2 GRAMD1C GREB1L GREM2 GRIA1 GRIA2 GRIA4 GRID1 GRID2 GRIN1 GRIN2A GRIN2B GRIN3A GRIP1 GRIP2 GRM1 GRM3 GRM5 GRM7 GSDMB GTF2H2C GUCY1A1 GUCY1A2 GUCY1B1 GULP1 H1-10 HCN1 HDAC10 HDAC4 HELZ HIBCH HIVEP3 HLF HMGCLL1 HNRNPC HOOK1 HPCAL4 HPS5 HRH2 HRH3 HS3ST2 HS3ST4 HS3ST5 HS6ST1 HSP90AB1 HSPA12A HTR1E HTR2A HYCC2 IBTK IDH1 IDS IFI16 IFT88 IGF1 IGFBP5 IL12RB2 IL1RAP IL1RAPL1 IL1RAPL2 INA INKA2 INO80D INPP4B IPCEF1 IQCJ-SCHIP1 IQSEC3 ITCH ITGB1 ITGB8 ITM2C ITPR1 ITPR2 JAKMIP1 JCAD JHY JMY JUND KALRN KANSL1 KAT2B KCNAB2 KCNB2 KCNC2 KCND2 KCNH1 KCNH7 KCNH8 KCNIP2 KCNIP4 KCNJ2 KCNJ4 KCNK12 KCNQ5 KCNT1 KCNT2 KDM4C KHDRBS3 KIAA0040 KIAA0319 KIAA0930 KIAA1549L KIAA1958 KIF1A KIF6 KIFC2 KIRREL3 KLF16 KLHL1 KLHL29 KMT2C KMT2E KNDC1 LAMB4 LDLRAD3 LGI3 LGI4 LHFPL3 LIMCH1 LINGO1 LINGO2 LRCH2 LRFN4 LRFN5 LRP12 LRP1B LRP2 LRP2BP LRRC1 LRRC4C LRRC7 LRRC8A LRRK2 LRRN1 LRRTM3 LRRTM4 LSAMP LUC7L3 LUZP2 LY6E LY6H LYPD6B LYPLAL1 LYST MAFB MAL2 MAML2 MAN1A1 MAN1C1 MAN2A1 MAP1A MAP1B MAP2 MAP2K5 MAP3K21 MAP3K9 MAP4K5 MAP6 MAP7 MAP7D2 MAPK11 MAPK8IP1 MAPK8IP2 MARCHF1 MARCHF11 MARCHF4 MARCHF8 MARK3 MAST3 MATN2 MBIP MBNL1 MBTD1 MBTPS1 MDGA2 ME1 MED13L MEF2C MEGF11 MEGF8 METTL15 MFN2 MGAT4C MGAT5B MICAL2 MICAL3 MIER1 MKLN1 MKX MLIP MLLT10 MLXIPL MMP16 MMP24 MNAT1 MOBP MON2 MPDZ MPPED1 MROH1 MRPL41 MRPL54 MSI2 MT-ATP6 MT-ATP8 MT-CO1 MT-CO2 MT-CO3 MT-CYB MT-ND1 MT-ND2 MT-ND3 MT-ND4 MT-ND4L MT-ND5 MT-ND6 MTA3 MTF2 MTMR3 MTUS2 MVB12B MYL11 MYO1D MYO1E MYO5B MYO7A MYO9A MYRFL MYRIP MYT1L MZT2B N4BP2L2 NAP1L3 NAV1 NAV2 NBAS NBL1 NCAM2 NCDN NCEH1 NCOA1 NCOA7 NCS1 NDRG4 NDST3 NDUFS7 NECAB1 NECAB3 NECTIN1 NECTIN3 NEDD4L NEFL NEFM NEK6 NEK7 NEURL1 NEUROD2 NFASC NFIA NFIB NGB NHS NIPBL NKAIN2 NKAIN3 NLGN1 NLGN4X NLRP1 NOL4 NOS1AP NOVA1 NPAS2 NPAS3 NPR3 NPTX1 NR2F2 NRCAM NRG1 NRG2 NRGN NRIP3 NRN1 NRXN1 NRXN3 NTM NTN4 NTNG1 NUAK1 NUP93 NWD2 NXPE3 NXPH2 NYAP2 OCA2 ODF2L OFD1 OLA1 OLFM3 OPCML OPHN1 OPRD1 OSBP2 OSBPL10 OTOGL OTUD4 P4HA1 PACS2 PACSIN1 PALLD PALM2AKAP2 PAPOLA PAQR4 PARD3 PARK7 PARM1 PARP9 PCDH15 PCDH9 PCLO PCMTD1 PCMTD2 PCNA PCSK1N PCSK5 PDCD7 PDE1A PDE1B PDE2A PDE4A PDE4B PDGFC PDIA2 PDLIM5 PDZD2 PDZD4 PDZRN3 PEA15 PEAK1 PEBP1 PELI2 PEX5L PFDN5 PGAP1 PGBD1 PGBD5 PHACTR1 PHACTR3 PHF14 PHYHIP PHYHIPL PIBF1 PICK1 PID1 PIEZO2 PIGQ PIK3R1 PIP5K1C PITPNB PITPNC1 PLCB1 PLCH1 PLCXD3 PLD3 PLEKHA2 PLEKHM3 PLK2 PLOD2 PLP1 PLPP3 PLPP4 PLSCR4 PLXNA2 PLXNA4 PLXND1 PMP2 PNMA2 PNMA3 PODXL2 POLK POU6F2 PPA2 PPFIA2 PPIA PPM1H PPP1R12A PPP1R16B PPP1R9A PPP2R1A PPP2R2C PRB2 PREPL PREX2 PRKCA PRKCB PRKD3 PRKG1 PRKG2 PRMT8 PRNP PRPF38B PRR16 PRRC2C PSD PTAR1 PTBP2 PTCHD4 PTK2B PTK7 PTPA PTPN13 PTPN5 PTPRB PTPRD PTPRG PTPRN PTPRR PTPRZ1 PURG PUS10 PWWP2B PYGL QKI RAB11FIP1 RAB11FIP4 RAB18 RAB37 RAB3A RAB3B RAB3GAP2 RAB3IP RABL6 RAD51B RAD9A RALGAPA2 RAP1GAP RAP1GDS1 RAPGEF3 RAPGEF4 RAPGEF5 RAPGEFL1 RARB RASAL1 RASGEF1B RASGRF1 RASGRF2 RBAK-RBAKDN RBFOX1 RBFOX2 RBFOX3 RBM26 RBM33 RBM47 RCN2 REEP2 RELN REPS1 RERG RFTN1 RFX2 RFX3 RGS4 RGS6 RHBDD1 RHBDD2 RHOBTB3 RIMBP2 RIMS3 RIMS4 RIN2 RIT2 RNF187 RNF208 RNF220 RNF41 ROBO2 RORA RORB RPH3A RPL15 RPP38 RSPO2 RSPRY1 RTN4R RUNDC3A RUNDC3B RUNX2 RYK RYR2 SAMD12 SAMD4A SAMD5 SAP25 SATB2 SCAMP5 SCN1B SCN2A SCN2B SCN3A SCN3B SCN9A SCRT1 SCYL3 SEC14L5 SEMA3E SEMA5A SENP7 SEPTIN9 SERINC1 SERPINE2 SERPINI1 SETD5 SEZ6 SEZ6L2 SGCE SGIP1 SGMS1 SH3D19 SH3GL1 SH3GL3 SH3TC2 SHANK2 SHISA9 SHTN1 SIAH3 SIDT1 SIK3 SIRT2 SKAP2 SKIC3 SLAIN1 SLC12A5 SLC17A7 SLC1A2 SLC26A3 SLC26A4 SLC26A5 SLC30A3 SLC30A7 SLC30A9 SLC35F4 SLC35F5 SLC39A11 SLC4A10 SLC4A4 SLC4A8 SLC66A2 SLC6A15 SLC6A17 SLC6A7 SLC7A14 SLC8A2 SLC9A9 SLCO3A1 SLIT2 SLIT3 SMAD1 SMARCAD1 SNAP23 SNAPC3 SNCB SNPH SNRPN SNTG1 SNX10 SNX5 SNX7 SORBS1 SORCS1 SORCS3 SOS2 SOX5 SOX6 SPARCL1 SPATA9 SPEF2 SPMIP6 SPNS2 SPRED1 SPSB4 SRCIN1 SRP14 SRPX SRRM3 SRRM4 SSTR2 SSX2IP ST18 ST6GALNAC3 ST6GALNAC5 ST8SIA4 STAG2 STAT4 STK32A STK32B STMN1 STMN2 STMN3 STRN3 STX1A STX1B STXBP1 SULT4A1 SUMO3 SUN2 SUPT3H SV2B SVEP1 SVOP SYBU SYN1 SYN2 SYN3 SYNE1 SYNGR3 SYNJ2 SYNPO SYNPO2 SYNPR SYT1 SYT11 SYT13 SYT4 SYT5 SYT7 TAFA4 TANC1 TANC2 TAOK3 TASOR TBC1D19 TBC1D5 TBCD TBL1XR1 TCAF2 TCERG1L TCF12 TENM2 TENM3 TENT2 TESC TESPA1 TET1 TF THAP6 THSD7B THUMPD3 THY1 TLE5 TM2D1 TMA7 TMEM123 TMEM127 TMEM130 TMEM132C TMEM135 TMEM144 TMEM160 TMEM178A TMEM232 TMEM266 TMEM47 TMEM63A TMSB4X TMTC1 TMTC2 TNFSF13B TNKS TNR TOP1 TOX TPD52 TPI1 TPPP TPRN TPST1 TRIB3 TRPC4 TRPC5 TRPC6 TRPM2 TRPS1 TSHZ2 TSPAN7 TSPYL1 TTC21B TTC9B TTYH2 TUBA1B TUBB2A TUBB4B UBA6 UBE2E1 UCHL1 UCHL5 UHRF1 UNC13C UNC5D UNC80 URI1 USP15 USP24 USP47 USP6NL UST VCAN VSNL1 VSTM2A VSTM2L VWA5A WDFY2 WDFY3 WIPF3 WNK2 WSCD2 WWP2 WWTR1 XRRA1 YIPF6 YJEFN3 YWHAB YWHAG YWHAH YWHAZ ZBTB20 ZBTB7A ZC3H7A ZCCHC7 ZDHHC14 ZDHHC21 ZEB1 ZFAND3 ZFHX4 ZFPM2 ZHX2 ZMAT4 ZMYM4 ZMYND19 ZNF268 ZNF281 ZNF385B ZNF385D ZNF462 ZNF484 ZNF529 ZNF536 ZNF608 ZNF609 ZNF638 ZNF644 ZNF677 ZNF786
